Paper: PMC9616830 (part 10 of 10)
Source: Rummagene, which extracts columns of genes from supplementary tables. Genes are given as human symbols even where the study used another organism, and not in the table's order.

Column: 42003_2022_4093_MOESM3_ESM.csv--TabulaSapiens_pancreatic_stellate_cell
Caption: efforts, we performed DE analysis on the eight public scRNA-seq datasets presented in Table **1**  Supplementary Data 1
Genes (15): CALD1 CELA3A CLPS CPA1 CTRB1 CTRB2 GP2 IGFBP7 MFGE8 NR2F2 PLA2G1B PRSS1 PRSS2 REG1A TPM2

Column: 42003_2022_4093_MOESM3_ESM.csv--TabulaSapiens_paneth_cell_of_colon
Caption: efforts, we performed DE analysis on the eight public scRNA-seq datasets presented in Table **1**  Supplementary Data 1
Genes (13): BEST4 CA7 CLDN3 CLDN4 ELF3 EPCAM FABP1 GUCA2A KRT18 KRT19 KRT8 LGALS4 PHGR1

Column: 42003_2022_4093_MOESM3_ESM.csv--TabulaSapiens_paneth_cell_of_epithelium_of_small_intestine
Caption: efforts, we performed DE analysis on the eight public scRNA-seq datasets presented in Table **1**  Supplementary Data 1
Genes (14): AKR1C3 CLDN4 CYP3A5 ELF3 EPCAM KRT19 KRT8 LGALS4 LYZ MT-CO3 MT-CYB PHGR1 PIGR TSPAN8

Column: 42003_2022_4093_MOESM3_ESM.csv--TabulaSapiens_pericyte_cell
Caption: efforts, we performed DE analysis on the eight public scRNA-seq datasets presented in Table **1**  Supplementary Data 1
Genes (15): ACTA2 ADAMTS1 ADIRF C11orf96 CALD1 IGFBP5 IGFBP7 MT2A MYL9 RGS5 SPARCL1 TAGLN TIMP3 TPM1 TPM2

Column: 42003_2022_4093_MOESM3_ESM.csv--TabulaSapiens_pigmented_ciliary_epithelial_cell
Caption: efforts, we performed DE analysis on the eight public scRNA-seq datasets presented in Table **1**  Supplementary Data 1
Genes (222): ABCC9 ACVR2B ADCY5 ADRB1 AKAP6 ALDH5A1 ALPK3 APOL4 ARHGAP20 ATP1A2 ATP1B2 ATP2A1 ATPSCKMT B3GALNT1 B3GALT2 B4GALNT1 BDNF BEX1 C14orf132 C1QTNF4 C8orf88 CA11 CABCOCO1 CACNB4 CALY CAP2 CBLN2 CCDC136 CCNJL CDH6 CDKL2 CHGB CHN1 CHRM3 CIMAP3 CLEC3A CLGN CLIP2 CNN1 CNTN1 CNTNAP1 CNTNAP4 COL24A1 COL4A5 CRPPA DACT3 DDIT4L DES DFFB DGKG DGKI DIO2 DMGDH DNAJB5 DOK6 DTNA DTX3 DUSP26 EEF1A2 EFNA5 EMX2 ETNPPL FAM13C FAT3 FGFR2 FHIP1A FLNC FOXF2 FZD2 GABRB2 GIN1 GOLGA8N GRIN3A GRP GSTCD GUCY1A2 HAPLN1 HSPB7 HYKK IRAG1 IRAK1BP1 ITGA10 ITGA8 ITGB1BP2 KALRN KCNB1 KCNB2 KCNJ3 KCNJ8 KCNMB1 KCNN2 KCNQ5 KIF1A KIF27 KIRREL1 KLHL23 KRT12 KRT3 LASP1NB LDB3 LGI2 LIN7B LMO1 LMTK1 LMX1B LONRF2 LRFN3 LRRC17 LRRN4CL LURAP1 MARK1 MID2 MYH11 MYOC MYOCD MYRF NATD1 NDNF NECAB1 NEURL1B NEURL4 NID2 NKD1 NLGN4Y NPNT NR2F1 NTN1 OBSCN OLFML2A OTUD3 P2RY14 PARD6G PCDH10 PCDH11X PCDH11Y PCDH18 PCDH19 PCDH7 PCP4 PCSK1N PDE1A PDE3A PDE5A PGAM2 PHYHIPL PITPNM2 PITX2 PKNOX2 PLCB4 PLPP6 POU3F3 PPFIA2 PRKAA2 PRRT2 PRUNE2 PTPRD PYGO1 QSOX2 RAB23 RANBP3L RARB RASD2 RBM24 RBPMS2 RCAN2 RGS5 RGS7BP ROBO2 RSAD2 RUSC2 SAMD11 SBSPON SCN1B SCUBE1 SCUBE3 SEMA3A SEMA3D SEMA3E SERP2 SGCA SGCD SGCG SLC2A10 SLC2A12 SLC2A4 SOSTDC1 SRR SRSF12 STK33 STON1 STOX2 SUFU SV2A SYDE2 SYNM SYT1 TAF5 TBX2 TCEAL2 TDRD6 TET1 TEX15 THY1 TMEM229A TMEM38A TNFRSF19 TRMT9B TRPM3 TTC8 TTLL7 UBAP1L UBE2QL1 VAMP1 WNK4 ZFHX4 ZFTA ZNF354B ZNF385D ZNF528 ZNF568 ZNF629 ZNF662

Column: 42003_2022_4093_MOESM3_ESM.csv--TabulaSapiens_plasma_cell
Caption: efforts, we performed DE analysis on the eight public scRNA-seq datasets presented in Table **1**  Supplementary Data 1
Genes (8): DERL3 FKBP11 HSP90B1 JCHAIN MZB1 SEC11C SSR4 XBP1

Column: 42003_2022_4093_MOESM3_ESM.csv--TabulaSapiens_plasmablast
Caption: efforts, we performed DE analysis on the eight public scRNA-seq datasets presented in Table **1**  Supplementary Data 1
Genes (14): BLM CCDC18 CCND2 DERL3 FKBP11 JCHAIN MKI67 MYBL2 MZB1 RRM2 SDF2L1 TCF3 TXNDC11 UBA7

Column: 42003_2022_4093_MOESM3_ESM.csv--TabulaSapiens_plasmacytoid_dendritic_cell
Caption: efforts, we performed DE analysis on the eight public scRNA-seq datasets presented in Table **1**  Supplementary Data 1
Genes (14): CCDC50 CD74 GPR183 GZMB HLA-DPA1 HLA-DRA IRF7 IRF8 ITM2C JCHAIN MZB1 PPP1R14B TCF4 TCL1A

Column: 42003_2022_4093_MOESM3_ESM.csv--TabulaSapiens_platelet
Caption: efforts, we performed DE analysis on the eight public scRNA-seq datasets presented in Table **1**  Supplementary Data 1
Genes (15): CAVIN2 CLU F13A1 GNG11 GP9 GPX1 ITGA2B NRGN PF4 PPBP PRKAR2B SH3BGRL3 TAGLN2 TLN1 TUBB1

Column: 42003_2022_4093_MOESM3_ESM.csv--TabulaSapiens_pulmonary_ionocyte
Caption: efforts, we performed DE analysis on the eight public scRNA-seq datasets presented in Table **1**  Supplementary Data 1
Genes (118): ADGRF5 AMN AMPD3 APOO ASCL3 ATP6V0A4 ATP6V0D2 ATP6V1G3 BPIFA2 C11orf16 CA4 CAMK1 CEL CFTR CLCNKB CLNK CMTM4 CRELD1 CSPG5 DHCR7 DMRT2 DYNC2LI1 EDNRA EIF5A2 ENC1 ESRRG FAM131C FAM221A FAM24B FNDC10 FNDC4 FOLR1 FRK GABRB2 GEMIN6 GGH GOLM1 GTF2IRD2 H2AC25 HARS2 HEPACAM2 HES6 HMGB3 INTS15 ITIH5 JAM3 JCAD KAZN KCNQ1 KIT KLHL7 KRTCAP3 LYPD6B MAL MBOAT2 MEX3A MUC1 MUC16 MYH14 MYO10 NCALD NGFR NOL3 NOL6 NRIP3 PDE1C PGC PHACTR3 PHGR1 PIGO PLIN5 POSTN PTGER3 PTPN21 PWWP2B QPCT RAB40B RASSF6 SCGB1A1 SCNN1A SCNN1B SELENOI SEMA3C SFTPA1 SFTPA2 SFTPB SFTPC SH2D4A SLC35F3 SMIM24 SNAP47 SNTB1 SNX24 SOX2 ST7 STAP1 TAF6L TFAP2A TFCP2L1 TFF3 THEM6 TLE2 TM7SF2 TMC4 TMCO4 TMEM61 TMEM97 TPRN TTC39B TYW5 UBXN8 VPS50 WDR83 WFS1 YARS2 ZFP90 ZNF577 ZNF76

Column: 42003_2022_4093_MOESM3_ESM.csv--TabulaSapiens_radial_glial_cell
Caption: efforts, we performed DE analysis on the eight public scRNA-seq datasets presented in Table **1**  Supplementary Data 1
Genes (27): ALDH3A1 APOBEC3A AQP3 CLU COL17A1 CSRP2 DAPL1 DSC3 DSG3 DSP FABP5 FGFBP1 KLF5 KRT14 KRT5 PAX6 PERP S100A2 SACK1A SDC1 SERPINB5 SFN SLC2A1 SOX15 SYT8 TACSTD2 TRIM29

Column: 42003_2022_4093_MOESM3_ESM.csv--TabulaSapiens_regulatory_T_cell
Caption: efforts, we performed DE analysis on the eight public scRNA-seq datasets presented in Table **1**  Supplementary Data 1
Genes (14): BTG1 CD3D CD3E CD52 CTLA4 CXCR4 ETS1 FOXP3 IL32 IL7R PTPRC RGS1 SARAF TSC22D3

Column: 42003_2022_4093_MOESM3_ESM.csv--TabulaSapiens_respiratory_goblet_cell
Caption: efforts, we performed DE analysis on the eight public scRNA-seq datasets presented in Table **1**  Supplementary Data 1
Genes (15): AGR2 BPIFB1 CD9 CXCL17 ELF3 KRT19 KRT7 LCN2 MSMB PIGR SCGB1A1 SCGB3A1 SLPI TFF3 WFDC2

Column: 42003_2022_4093_MOESM3_ESM.csv--TabulaSapiens_retinal_bipolar_neuron
Caption: efforts, we performed DE analysis on the eight public scRNA-seq datasets presented in Table **1**  Supplementary Data 1
Genes (20): ANK2 ANK3 APC CAMK2N1 CCSAP CDC42BPA CKB COX7A1 DBP DCLK2 EPB41L1 HLF HSPA4L KIF21A MAGI3 PAX6 PFKM PHYHIPL SCRN1 SEPTIN4

Column: 42003_2022_4093_MOESM3_ESM.csv--TabulaSapiens_retinal_blood_vessel_endothelial_cell
Caption: efforts, we performed DE analysis on the eight public scRNA-seq datasets presented in Table **1**  Supplementary Data 1
Genes (15): A2M ACKR1 AQP1 CLU EPAS1 IFI27 IFITM3 IGFBP7 LCN1 PECAM1 SELE SPARCL1 SPRY1 TM4SF1 VWF

Column: 42003_2022_4093_MOESM3_ESM.csv--TabulaSapiens_retinal_pigment_epithelial_cell
Caption: efforts, we performed DE analysis on the eight public scRNA-seq datasets presented in Table **1**  Supplementary Data 1
Genes (52): ARL3 ATOX1 ATP5MG BEST1 CHCHD10 CLTRN CLU COX20 COX5B COX6C CST3 CTSK FHIT FRZB GNG11 GNGT1 GPX4 HACD3 HSPB8 KCNJ13 NDUFB2 NICOL1 NME1 NPC2 PCP4 PEBP1 PITPNA PLA2G5 PLEKHB1 PRXL2A PTGDS RBP1 RDH11 RGR RHOBTB3 RLBP1 RPE65 SELENOW SERPINF1 SFRP5 SGK1 SLC16A3 SLC16A8 SLC2A12 SLC6A13 SOX9 TFPI2 TMA7 TMEM98 TOMM7 TTR TYRP1

Column: 42003_2022_4093_MOESM3_ESM.csv--TabulaSapiens_salivary_gland_cell
Caption: efforts, we performed DE analysis on the eight public scRNA-seq datasets presented in Table **1**  Supplementary Data 1
Genes (14): AZGP1 CENPF CXCL8 DEFB1 FDCSP KRT19 KRT7 KRT8 LCN2 MMP7 MUC7 SLPI TACSTD2 WFDC2

Column: 42003_2022_4093_MOESM3_ESM.csv--TabulaSapiens_Schwann_cell
Caption: efforts, we performed DE analysis on the eight public scRNA-seq datasets presented in Table **1**  Supplementary Data 1
Genes (209): ABCA2 ACOX2 ACVR2B ADAMTS7 ADGRB3 AJAP1 AKR1B10 ALG10B ARHGAP20 ARHGEF17 ARHGEF26 ARMCX4 ASPA ATP1A2 AXIN2 B4GALNT1 BCHE BICRA C1QL3 C1QTNF2 C3orf70 CADM3 CADM4 CALML3 CCDC7 CDH13 CDH19 CDK18 CELSR2 CEP170B CHADL CHL1 CHST3 CIT CMTM5 COBL COL23A1 COL28A1 CORO2B CSPG4 CSRNP3 DKK3 DLX1 DNAH17 DNM3 DTD2 DTX3 DZIP1 EFS EID2B ENPP2 ENTPD2 ERCC8 ETV1 EVI5L FAHD2B FAM161B FAM181B FAM222A FAM25A FBXO27 FGFBP2 FIGN FOXD3 FOXO4 FREM2 FRMD3 GAS2L3 GDNF GPR37 GRIK2 HAND2 HDAC11 HEY1 HMCN1 HS3ST3A1 HSPA12A IGSF11 IGSF3 ITGBL1 JAKMIP2 JHY KIF1A KIF26B KPTN KRT16 KRT3 KRT4 KRT6A KRT6B KRT6C KRTDAP L1TD1 LAMP5 LGI4 LMF1 LRRC4C LY6D MAP2 MATN2 MNS1 MPZ MROH8 MT3 MVB12B MYOT NDNF NGFR NPTX2 NRCAM NRXN1 NRXN2 NTM OR7A5 OR7C1 PAQR6 PCDHB13 PCDHB4 PCDHB6 PCSK2 PDE5A PDE9A PGBD1 PGF PKIB PLA2G4A PLAG1 PLEKHA6 PLEKHB1 PLP1 POP1 POT1 PRDM16 PRIMA1 PROSER2 PRXL2B PTPRZ1 PYGO1 QSOX2 RAD54B RAMP3 RARB RFTN2 RHCG RXRG S100B SAMD5 SANBR SCN1B SCN7A SCN9A SCRG1 SEMA3B SEMA3D SHC4 SLC22A17 SLC2A10 SLC35G1 SLITRK6 SLURP1 SMIM5 SOAT2 SOX10 SOX11 SOX12 SOX15 SOX2 SOX5 SOX8 SPATA7 SPINK5 SPRR1B SPRR2A SPRR2E SPRR3 SRCIN1 STON1 SV2A SYDE1 SYDE2 SYNM TBX2 TCP11L1 TEF TFAP2A TGFBR3L THSD7A TMEM17 TMSB15B TNC TRIM58 TRIM71 TRPM3 TSPAN11 TTYH1 UCHL1 WNT6 XAGE5 ZBTB6 ZFP64 ZKSCAN4 ZNF230 ZNF25 ZNF347 ZNF415 ZNF525 ZNF583 ZNF667 ZNF804A

Column: 42003_2022_4093_MOESM3_ESM.csv--TabulaSapiens_secretory_cell
Caption: efforts, we performed DE analysis on the eight public scRNA-seq datasets presented in Table **1**  Supplementary Data 1
Genes (14): AGR2 AQP3 BPIFB1 CXCL17 ELF3 KRT19 LCN2 S100P SERPINB3 SLPI TACSTD2 TMPRSS4 TSPAN1 WFDC2

Column: 42003_2022_4093_MOESM3_ESM.csv--TabulaSapiens_serous_cell_of_epithelium_of_bronchus
Caption: efforts, we performed DE analysis on the eight public scRNA-seq datasets presented in Table **1**  Supplementary Data 1
Genes (27): ANO1 APIP AZGP1 CA2 CCL28 CDC42EP5 CXCL17 ELAPOR1 FGGY GMDS LTF LYZ PIGR PIP PPP1R1B PRSS8 QSOX1 S100A1 S100B SCGB1A1 SCGB3A1 SLC12A2 SLPI TCN1 TMED3 WFDC2 ZG16B

Column: 42003_2022_4093_MOESM3_ESM.csv--TabulaSapiens_serous_cell_of_epithelium_of_trachea
Caption: efforts, we performed DE analysis on the eight public scRNA-seq datasets presented in Table **1**  Supplementary Data 1
Genes (15): AZGP1 BPIFB1 CXCL17 DMBT1 ELF3 KRT19 LCN2 LTF PIGR RARRES1 SAA1 SAA2 SCGB3A1 SLPI WFDC2

Column: 42003_2022_4093_MOESM3_ESM.csv--TabulaSapiens_skeletal_muscle_satellite_stem_cell
Caption: efforts, we performed DE analysis on the eight public scRNA-seq datasets presented in Table **1**  Supplementary Data 1
Genes (14): C11orf96 CRYAB CXCL14 GADD45B IFITM3 IGFBP5 MAT2A MGP MT1X MT2A MYC NNMT SPARCL1 YBX3

Column: 42003_2022_4093_MOESM3_ESM.csv--TabulaSapiens_slow_muscle_cell
Caption: efforts, we performed DE analysis on the eight public scRNA-seq datasets presented in Table **1**  Supplementary Data 1
Genes (27): ACTA1 ACTN2 ANKRD2 CKM COX5A COX6A2 COX7A1 CRYAB DES ENO3 FHL1 GAPDH HSPB7 KLHL41 MB MYL1 MYL2 PDLIM3 PDLIM5 SLC25A4 SLN STRIT1 TNNC1 TNNT1 TPM2 TPM3 YBX3

Column: 42003_2022_4093_MOESM3_ESM.csv--TabulaSapiens_small_intestine_goblet_cell
Caption: efforts, we performed DE analysis on the eight public scRNA-seq datasets presented in Table **1**  Supplementary Data 1
Genes (14): AGR2 CLCA1 CLDN3 CLDN4 FCGBP KRT18 KRT20 KRT8 LGALS4 MUC2 PHGR1 SPINK4 TFF3 ZG16

Column: 42003_2022_4093_MOESM3_ESM.csv--TabulaSapiens_smooth_muscle_cell
Caption: efforts, we performed DE analysis on the eight public scRNA-seq datasets presented in Table **1**  Supplementary Data 1
Genes (15): ACTA2 ADIRF BGN CALD1 DSTN FN1 IGFBP7 MGP MYH11 MYL9 PPP1R14A SPARCL1 TAGLN TPM1 TPM2

Column: 42003_2022_4093_MOESM3_ESM.csv--TabulaSapiens_stem_cell
Caption: efforts, we performed DE analysis on the eight public scRNA-seq datasets presented in Table **1**  Supplementary Data 1
Genes (14): ALDH3A1 CLU COL17A1 FABP5 KRT14 KRT15 KRT19 KRT5 PAX6 PERP SDC1 SFN SLC2A1 TRIM29

Column: 42003_2022_4093_MOESM3_ESM.csv--TabulaSapiens_stromal_cell
Caption: efforts, we performed DE analysis on the eight public scRNA-seq datasets presented in Table **1**  Supplementary Data 1
Genes (15): AKR1C1 APOD C11orf96 CEBPB COL6A2 CTSL CXCL1 CXCL8 DCN MT1X MT2A PTGES SERPINE2 SOD2 TNFAIP6

Column: 42003_2022_4093_MOESM3_ESM.csv--TabulaSapiens_surface_ectodermal_cell
Caption: efforts, we performed DE analysis on the eight public scRNA-seq datasets presented in Table **1**  Supplementary Data 1
Genes (23): APP CAVIN2 CRIP2 ECSCR ELK3 FRMD4B GNG11 HLA-E HYAL2 LEPROT MMRN1 NR2F2 PKHD1L1 PROX1 PTMS SLC38A2 TBX1 TFF3 TFPI TGFBR2 TIMP3 TSPAN5 WWTR1

Column: 42003_2022_4093_MOESM3_ESM.csv--TabulaSapiens_T_cell
Caption: efforts, we performed DE analysis on the eight public scRNA-seq datasets presented in Table **1**  Supplementary Data 1
Genes (15): BTG1 CD2 CD3D CD3E CD69 CXCR4 CYTIP IL32 IL7R LEPROTL1 PTPRC SARAF SRGN TSC22D3 ZFP36L2

Column: 42003_2022_4093_MOESM3_ESM.csv--TabulaSapiens_T_follicular_helper_cell
Caption: efforts, we performed DE analysis on the eight public scRNA-seq datasets presented in Table **1**  Supplementary Data 1
Genes (15): ARL4C CD3E CD7 CXCR4 EEF2 EZR FXYD5 IFITM1 IL7R JUND NR4A2 RGCC SARAF SRGN ZFP36L2

Column: 42003_2022_4093_MOESM3_ESM.csv--TabulaSapiens_tendon_cell
Caption: efforts, we performed DE analysis on the eight public scRNA-seq datasets presented in Table **1**  Supplementary Data 1
Genes (15): APOD CILP DCN FBLN1 GADD45B GPX3 GSN HSPA1A IGFBP6 MGP MYOC PRELP SERPING1 THBS4 VIM

Column: 42003_2022_4093_MOESM3_ESM.csv--TabulaSapiens_thymocyte
Caption: efforts, we performed DE analysis on the eight public scRNA-seq datasets presented in Table **1**  Supplementary Data 1
Genes (15): CD3D CD3E CD3G CLDN5 CXCR4 DDIT4 EEF1A1 ITM2A JAK1 LEF1 MT-ATP8 NDFIP1 SARAF SOX4 TXNIP

Column: 42003_2022_4093_MOESM3_ESM.csv--TabulaSapiens_tongue_muscle_cell
Caption: efforts, we performed DE analysis on the eight public scRNA-seq datasets presented in Table **1**  Supplementary Data 1
Genes (14): APOC1 APOE CEBPD IGFBP5 KLHL41 KRT13 KRT14 KRT6A MT1E MT1X MT2A NNMT S100A8 SPRR3

Column: 42003_2022_4093_MOESM3_ESM.csv--TabulaSapiens_tracheal_goblet_cell
Caption: efforts, we performed DE analysis on the eight public scRNA-seq datasets presented in Table **1**  Supplementary Data 1
Genes (18): AGR2 ANKRD36C ATP2C2 BPIFB1 CEACAM6 ELF3 KLF5 LCN2 MUC1 MUC4 MUC5AC MUC5B PIGR TMC5 TMPRSS4 TSPAN1 VMO1 WFDC2

Column: 42003_2022_4093_MOESM3_ESM.csv--TabulaSapiens_transit_amplifying_cell_of_colon
Caption: efforts, we performed DE analysis on the eight public scRNA-seq datasets presented in Table **1**  Supplementary Data 1
Genes (15): AGR2 CDX1 CKB CLDN3 CLDN4 COXFA4L3 ELF3 EPCAM FABP1 KRT8 LGALS4 PHGR1 PIGR TMEM238 TSPAN8

Column: 42003_2022_4093_MOESM3_ESM.csv--TabulaSapiens_transit_amplifying_cell_of_small_intestine
Caption: efforts, we performed DE analysis on the eight public scRNA-seq datasets presented in Table **1**  Supplementary Data 1
Genes (13): CCL25 CLDN3 EPCAM KRT19 KRT8 LGALS4 MT-CO3 MT-CYB OLFM4 PHGR1 PIGR RBP2 REG1A

Column: 42003_2022_4093_MOESM3_ESM.csv--TabulaSapiens_type_B_pancreatic_cell
Caption: efforts, we performed DE analysis on the eight public scRNA-seq datasets presented in Table **1**  Supplementary Data 1
Genes (24): ASB9 BEX1 CHGA CHGB CLPS CPB1 CPE ERO1B G6PC2 GNAS IAPP INS KCNK16 PAX6 PCSK1 PCSK1N PNLIP PPP1R1A SCG3 SCG5 SCGN SLC30A8 TTR UCHL1

Column: 42003_2022_4093_MOESM3_ESM.csv--TabulaSapiens_type_I_NK_T_cell
Caption: efforts, we performed DE analysis on the eight public scRNA-seq datasets presented in Table **1**  Supplementary Data 1
Genes (15): AREG BTG1 CD3E CD69 CXCR4 DUSP2 ETS1 HCST IL7R KLRB1 PTPRC SRGN TNFAIP3 TSC22D3 ZFP36L2

Column: 42003_2022_4093_MOESM3_ESM.csv--TabulaSapiens_type_I_pneumocyte
Caption: efforts, we performed DE analysis on the eight public scRNA-seq datasets presented in Table **1**  Supplementary Data 1
Genes (28): AGER APLP2 AQP4 C1orf116 C4BPA CADM1 CD47 CEACAM6 CLIC3 CYP4B1 EMP2 EPCAM FOLR1 GPRC5A GSTP1 HOPX KRT7 LMO7 MYL12B NAPSA NKX2-1 PEBP4 RNASE1 SFTA2 SFTPB SLC39A8 SUSD2 TSPAN13

Column: 42003_2022_4093_MOESM3_ESM.csv--TabulaSapiens_type_II_pneumocyte
Caption: efforts, we performed DE analysis on the eight public scRNA-seq datasets presented in Table **1**  Supplementary Data 1
Genes (35): ABCA3 C16orf89 C4BPA CTSH CXCL17 CYB5A DHCR24 DUOX1 FASN HOPX LAMP3 LPCAT1 LRRK2 MACROD2 MBIP MGST1 MUC1 NAPSA NKX2-1 NPC2 PEBP4 PGC PIGR SCD SDC4 SDR16C5 SFTA2 SFTPA1 SFTPA2 SFTPB SFTPC SFTPD SLC34A2 SLC39A8 SLPI

Column: 42003_2022_4093_MOESM3_ESM.csv--TabulaSapiens_vascular_associated_smooth_muscle_cell
Caption: efforts, we performed DE analysis on the eight public scRNA-seq datasets presented in Table **1**  Supplementary Data 1
Genes (15): ACTA2 ADIRF C11orf96 CALD1 DSTN IGFBP5 IGFBP7 MT2A MYH11 MYL9 SPARCL1 TAGLN TIMP3 TPM1 TPM2

Column: 42003_2022_4093_MOESM3_ESM.csv--TabulaSapiens_vein_endothelial_cell
Caption: efforts, we performed DE analysis on the eight public scRNA-seq datasets presented in Table **1**  Supplementary Data 1
Genes (15): A2M ACKR1 ADIRF AQP1 CD74 EPAS1 GSN IFI27 IFITM3 IGFBP4 IGFBP7 PECAM1 PLVAP SPARCL1 VWF

Column: 42003_2022_4093_MOESM3_ESM.csv--Tyser2021_Advanced_Mesoderm
Caption: efforts, we performed DE analysis on the eight public scRNA-seq datasets presented in Table **1**  Supplementary Data 1
Genes (15): ACTC1 BMP4 DNAH2 GATA6 HAND1 HAPLN1 LIX1 LUM MSX2 PMP22 RGS4 RGS5 SNAI2 TMEM88 VIM

Column: 42003_2022_4093_MOESM3_ESM.csv--Tyser2021_Axial_Mesoderm
Caption: efforts, we performed DE analysis on the eight public scRNA-seq datasets presented in Table **1**  Supplementary Data 1
Genes (17): ARMC3 CCDC13 CFAP126 CFAP144 CFAP77 CIMAP3 CLXN DAW1 DNAH5 DNALI1 DRC1 DYNLT5 ENKUR OSCP1 PPIL6 RSPH1 TFF3

Column: 42003_2022_4093_MOESM3_ESM.csv--Tyser2021_Blood_Progenitors
Caption: efforts, we performed DE analysis on the eight public scRNA-seq datasets presented in Table **1**  Supplementary Data 1
Genes (21): ARHGAP18 ARHGDIB CCND3 CMTM5 ELF1 FCER1G FERMT3 GATA1 GMFG GP1BA GP1BB ICAM2 ITGA2B LYL1 MEF2C MPIG6B MYLK NFE2 PECAM1 PRKAR2B TIMP3

Column: 42003_2022_4093_MOESM3_ESM.csv--Tyser2021_DE_NP
Caption: efforts, we performed DE analysis on the eight public scRNA-seq datasets presented in Table **1**  Supplementary Data 1
Genes (15): AP1M2 CCKBR CDH2 CLDN3 COL4A6 DKK1 FLRT3 FN1 FOLR1 FZD5 OTX2 PKP2 PPFIBP2 SHISA2 TNNC1

Column: 42003_2022_4093_MOESM3_ESM.csv--Tyser2021_DE_P
Caption: efforts, we performed DE analysis on the eight public scRNA-seq datasets presented in Table **1**  Supplementary Data 1
Genes (14): APOA1 APOA2 CCKBR CST1 EPCAM FAM184A FLRT3 FN1 NEK2 PPFIBP2 S100A16 SLC29A1 SOX17 TNNC1

Column: 42003_2022_4093_MOESM3_ESM.csv--Tyser2021_Emergent_Mesoderm
Caption: efforts, we performed DE analysis on the eight public scRNA-seq datasets presented in Table **1**  Supplementary Data 1
Genes (14): APLNR ASS1 CADM1 CAST CYP26A1 FERMT2 HAS2 LEFTY2 LOX LRIG3 MESP1 NPY OTX2 SAMD3

Column: 42003_2022_4093_MOESM3_ESM.csv--Tyser2021_Epiblast
Caption: efforts, we performed DE analysis on the eight public scRNA-seq datasets presented in Table **1**  Supplementary Data 1
Genes (13): ADM CRIPTO GPRC5B MT1G MT1H PMAIP1 PMEL POU5F1 SCG3 SFRP2 SLC7A3 USP44 VAT1L

Column: 42003_2022_4093_MOESM3_ESM.csv--Tyser2021_Erythro-Myeloid_Progenitors
Caption: efforts, we performed DE analysis on the eight public scRNA-seq datasets presented in Table **1**  Supplementary Data 1
Genes (15): AIF1 ARHGDIB CD34 CD52 ELF1 FCER1G GMFG HCST LAPTM5 LCP1 LST1 MEF2C RGS10 S100A4 TYROBP

Column: 42003_2022_4093_MOESM3_ESM.csv--Tyser2021_Erythroblasts
Caption: efforts, we performed DE analysis on the eight public scRNA-seq datasets presented in Table **1**  Supplementary Data 1
Genes (28): ABCB10 AHSP ALAD ALAS2 BLVRB CCND3 FECH GATA1 GYPA GYPB GYPE H3C10 HBA1 HBA2 HBE1 HBG1 HBG2 HBM HBQ1 HBZ KLF1 LMO2 PKLR RHAG SELENBP1 SLC25A37 SMIM1 SNCA

Column: 42003_2022_4093_MOESM3_ESM.csv--Tyser2021_Hemogenic_Endothelium
Caption: efforts, we performed DE analysis on the eight public scRNA-seq datasets presented in Table **1**  Supplementary Data 1
Genes (15): ARHGDIB CALCRL ECSCR ESAM GMFG GNG11 ICAM2 KDR LAPTM5 MEF2C MMRN1 PECAM1 PLVAP S100A16 VAMP5

Column: 42003_2022_4093_MOESM3_ESM.csv--Tyser2021_Hypoblast
Caption: efforts, we performed DE analysis on the eight public scRNA-seq datasets presented in Table **1**  Supplementary Data 1
Genes (15): ANXA3 APOA1 APOA2 CCKBR COL4A1 CRYM FGB FLRT3 FN1 IGFBP6 LAMA1 S100A16 SERPINE2 TNNC1 VEPH1

Column: 42003_2022_4093_MOESM3_ESM.csv--Tyser2021_Myeloid_Progenitors
Caption: efforts, we performed DE analysis on the eight public scRNA-seq datasets presented in Table **1**  Supplementary Data 1
Genes (34): A2M AGR2 AIF1 ARHGDIB BIN1 C1QC CCL3 CD36 CD53 CORO1A CSF1R CYBB FCER1G GMFG HCK HCST IFNGR1 IRF8 LAPTM5 LCP1 LSP1 LST1 MEF2C MRC1 PARVG PTPRC RASSF4 RB1 S100A4 SAMHD1 SPP1 SUSD3 TIMD4 TYROBP

Column: 42003_2022_4093_MOESM3_ESM.csv--Tyser2021_Nascent_Mesoderm
Caption: efforts, we performed DE analysis on the eight public scRNA-seq datasets presented in Table **1**  Supplementary Data 1
Genes (11): APLNR CD200 MSGN1 NTS PPP1R17 RBP1 RSPO3 TBXT WNT8A ZNF614 ZNF649

Column: 42003_2022_4093_MOESM3_ESM.csv--Tyser2021_Non-Neural_Ectoderm
Caption: efforts, we performed DE analysis on the eight public scRNA-seq datasets presented in Table **1**  Supplementary Data 1
Genes (15): ABCG2 ANXA3 DLX5 EDNRB EPAS1 ERP27 GABRP HAPLN1 HEY1 ISL1 KRT7 LRRN1 MSX2 STOM TRIML2

Column: 42003_2022_4093_MOESM3_ESM.csv--Tyser2021_PGC
Caption: efforts, we performed DE analysis on the eight public scRNA-seq datasets presented in Table **1**  Supplementary Data 1
Genes (22): ASRGL1 CD9 CERT1 DPPA5 FAM162B HERC5 IFI16 LAMA4 MKRN1 NANOG NANOS3 PABIR3 PCSK1N PDPN PPM1N RASD1 SENP2 SOX15 TCL1A TMEM123 UNC119 ZNF66

Column: 42003_2022_4093_MOESM3_ESM.csv--Tyser2021_Primitive_Streak
Caption: efforts, we performed DE analysis on the eight public scRNA-seq datasets presented in Table **1**  Supplementary Data 1
Genes (14): CRABP1 DCLK1 DPPA4 EPCAM FST L1TD1 MAP4K1 NMU NTS PMAIP1 POU5F1 PTPRZ1 SCG3 TUBB2B

Column: 42003_2022_4093_MOESM3_ESM.csv--Tyser2021_YS_Endoderm
Caption: efforts, we performed DE analysis on the eight public scRNA-seq datasets presented in Table **1**  Supplementary Data 1
Genes (18): AKR1D1 APOA1 APOA2 APOB APOM CKB CUBN F2 FGB GSTA2 LGALS2 MTTP MUSTN1 PDZK1 PLA2G12B SMLR1 TTR VTN

Column: 42003_2022_4093_MOESM3_ESM.csv--Tyser2021_YS_Mesoderm
Caption: efforts, we performed DE analysis on the eight public scRNA-seq datasets presented in Table **1**  Supplementary Data 1
Genes (13): ANXA1 COL3A1 CTHRC1 DCN EMP3 FOXF1 FRZB IGF2 IGFBP3 LUM POSTN RGS16 TGFBI
